Gene lists read by software from the paper's tables and supplementary files (Rummagene). Names were converted to human gene symbols, whatever the organism studied; row order is not kept.

Genes (10): ACTB, UBC, EIF1, G0S2, MYH7, EEF1A1, ATP2A2, GAPDH, NACA, TPM3
Column: ijms-23-12864.nxml--Target_mRNA
Caption: Biosystems according to the manufacturer’s protocol, in a final volume of 10 µL. Primers (**Table 3**)  Primers designed using Primer-BLAST for use in real-time PCR assaysMYH7TPM3G0S2NACAATP2A2UBCEEF1A1EIF1GAPDHACTB

Paper: PMC9658972
